Gene lists read by software from the paper's tables and supplementary files (Rummagene). Names were converted to human gene symbols, whatever the organism studied; row order is not kept.

Genes (23): ATP6V1B1, CALCA, CFTR, CHGA, DNAI1, FOXI1, FOXJ1, KRT14, KRT15, KRT5, LYZ, MUC5B, SCG5, SCGB1A1, SCGB3A1, SFTPA1, SFTPA2, SFTPB, SFTPC, SFTPD, SPAG6, TEKT1, TP63
Column: 12931_2019_Article_1140.nxml--Gene_symbol
Caption: RNAseq was used to confirm the differentiation capacities of hSABCi-NS**1**  Expression of airway epithelial lineage markers in hSABCi-NS1.1 cells during differentiation on ALI cultureaALI-d28KRT5KRT14TP63KRT15FOXJ1DNAI1SPAG6TEKT1SCGB1A1SCGB3A1MUC5BLYZSFTPA1SFTPA2SFTPBSFTPCSFTPDCHGAChromogranin BCALCASCG5FOXI1ATP6V1B1CFTR

Paper: PMC6708250
